Paper: PMC4169825
Source: Rummagene, which extracts columns of genes from supplementary tables. Genes are given as human symbols even where the study used another organism, and not in the table's order.

Column: 12943_2014_Article_1411.pdf-1-Symbol
Genes (33): AFP, FMO1, GPC3, CYP2B6, CENPF, PGC, MKI67, TAT, REG3A, ASPM, H4C14, SPP1, ANLN, BPIFB2, HSD11B1, LGR5, ACSL4, LYZ, GLYAT, HSD17B13, PROM1, FADS2, NQO1, SULT1C2, JDP2, TOP2A, SPINK1, ABCA8, NUSAP1, AKR1B10, PCK1, MEP1A, SQLE

Column: 12943_2014_Article_1411.pdf-2-SDS
Genes (21): HPD, C7, CYP3A4, CYP1A2, CNDP1, MT1HL1, FOS, FOSB, MT1M, BCO2, XDH, MT1G, CYP8B1, CRHBP, MFSD2A, PZP, SLC22A1, GYS2, SLC10A1, ADH4, COLEC10
